Paper: PMC4461287
Gene lists read by software from the paper's tables and supplementary files (Rummagene). Names were converted to human gene symbols, whatever the organism studied; row order is not kept.

Column: pone.0127216.s008.xlsx-Th1-Th2_BOOLEAN_FUNCTIONS-FOXP3
Caption: regulatory logic functions of the PKN for each example is included in the supplements (**S1 Table**)  Prior knowledge networks, Boolean models and Booleanized phenotypes (training set).(XLSX)  Click here for additional data file
Genes (26): GATA3, IFNAR1, IFNB1, IFNG, IFNGR1, IL10, IL10RA, IL17A, IL18, IL2, IL23R, IL2RA, IL4, IL4R, IL6, IL6R, IRAK1, JAK1, JAK3, SOCS1, STAT1, STAT3, STAT4, STAT6, TBX21, TGFB1

Column: pone.0127216.s008.xlsx-Th1-Th2_trainingset-Unnamed_0; pone.0127216.s010.xlsx-THelper_perturbation-Unnamed_4; pone.0127216.s010.xlsx-THelper_perturbation-Unnamed_7
Genes (27): FOXP3, GATA3, IFNAR1, IFNB1, IFNG, IFNGR1, IL10, IL10RA, IL17A, IL18, IL2, IL23R, IL2RA, IL4, IL4R, IL6, IL6R, IRAK1, JAK1, JAK3, SOCS1, STAT1, STAT3, STAT4, STAT6, TBX21, TGFB1

Column: pone.0127216.s008.xlsx-iPSC_BOOLEAN_FUNCTIONS-AFP
Genes (43): BMP2, BMP2K, CAMP, CDX2, CEBPA, CGA, CRIPTO, CSH1, CTNNB1, E2F4, FOXA1, FOXA2, FOXD3, FOXO1, GATA2, GATA3, GATA4, GATA6, GDF3, HNF4A, KLF4, LEF1, LMCD1, MAX, MYC, NANOG, NFYA, PBX1, PIAS1, PIAS4, POU5F1, PRDM14, SALL4, SOX17, SOX2, SP1, SP3, SUMO1, TBXT, TCF3, ZFP42, ZIC3, ZSCAN10

Column: pone.0127216.s008.xlsx-iPSC_trainingset-Unnamed_0; pone.0127216.s010.xlsx-iPSC_perturbation-Unnamed_4; pone.0127216.s010.xlsx-iPSC_perturbation-Unnamed_7
Genes (44): AFP, BMP2, BMP2K, CAMP, CDX2, CEBPA, CGA, CRIPTO, CSH1, CTNNB1, E2F4, FOXA1, FOXA2, FOXD3, FOXO1, GATA2, GATA3, GATA4, GATA6, GDF3, HNF4A, KLF4, LEF1, LMCD1, MAX, MYC, NANOG, NFYA, PBX1, PIAS1, PIAS4, POU5F1, PRDM14, SALL4, SOX17, SOX2, SP1, SP3, SUMO1, TBXT, TCF3, ZFP42, ZIC3, ZSCAN10

Column: pone.0127216.s008.xlsx-hESC-card_BOOLEAN_FUNCTIONS-A2M
Genes (81): ABRA, ACTA2, ACTG2, ADORA1, BCL2L11, BRCA1, BRCA2, CCL2, CCN1, CCNA2, CCNB1, CCND2, CD44, CDC20, CDC42, CDH1, CDK1, CDK6, CDKN1A, CDKN2A, CNN1, CXCL8, CYP2J2, DAB2, DNMT3A, DNMT3B, DUSP1, EDN1, EDNRA, ESRRG, FANCD2, GATA4, GATA6, GJA1, HAND1, HAPLN1, HMGA1, IER3, JUN, KLF2, LEFTY1, MEF2A, MEF2C, MITF, MMP1, MMP11, MMP2, MSX2, MYB, MYH11, MYH6, MYH7, MYL4, MYL9, MYOCD, NANOG, NPPA, PENK, PKP2, PLD1, PLXNA2, POU5F1, PPARGC1A, RAC1, RAD51, RGCC, RNF14, RUNX1, S1PR1, SALL4, SEMA3C, SEMA6A, SNAI2, SOX2, TAGLN, TBX2, TGFB2, THBD, TNNC1, VCAM1, ZFP42

Column: pone.0127216.s008.xlsx-hESC-card_trainingset-Unnamed_0; pone.0127216.s010.xlsx-hESC-cardiomyocyte_perturbation-Unnamed_4; pone.0127216.s010.xlsx-hESC-cardiomyocyte_perturbation-Unnamed_7
Genes (83): A2M, ABRA, ACTA2, ACTG2, ADORA1, BCL2L11, BRCA1, BRCA2, CCL2, CCN1, CCNA2, CCNB1, CCND2, CD44, CDC20, CDC42, CDH1, CDK1, CDK6, CDKN1A, CDKN2A, CNN1, CXCL8, CYP2J2, DAB2, DNMT3A, DNMT3B, DUSP1, EDN1, EDNRA, ESRRG, FANCD2, GATA4, GATA6, GJA1, HAND1, HAPLN1, HMGA1, IER3, JUN, KLF2, LEFTY1, MEF2A, MEF2C, MITF, MMP1, MMP11, MMP2, MYB, MYH11, MYH6, MYH7, MYL4, MYL9, MYOCD, NANOG, NKX2-5, NPPA, PENK, PKP2, PLD1, PLXNA2, POU5F1, PPARGC1A, RAC1, RAD51, RGCC, RNF14, RUNX1, S1PR1, SALL4, SEMA3C, SEMA6A, SNAI2, SOX2, TAGLN, TBX2, TGFB2, THBD, TLL1, TNNC1, VCAM1, ZFP42
